Paper: PMC9496231
Gene lists read by software from the paper's tables and supplementary files (Rummagene). Names were converted to human gene symbols, whatever the organism studied; row order is not kept.

Column: biomolecules-12-01294.nxml--Genes
Caption: mRNAs in the LD muscle of LW pigs were shown in Table 3 and **Table 4**  The downregulated mRNAs in the Longissimus dorsi muscle sample of LW pigs according to q value threshold of <0.05 and log2 (foldchange) < −3LOC110258854LOC106510102FBXL13LOC106510322SLC6A2LOC110257759ACBD7LOC100157711COCHOCA2MYH15UNC79LOC106505804ADAMTS4CCKARPLA2G4ERPH3ALOC110256933IRX5LOC110256218
Genes (12): OCA2 IRX5 ACBD7 PLA2G4E ADAMTS4 COCH UNC79 CCKAR RPH3A MYH15 FBXL13 SLC6A2
